Gene lists read by software from the paper's tables and supplementary files (Rummagene). Names were converted to human gene symbols, whatever the organism studied; row order is not kept.

Genes (6): LRRC36 CARMIL2 PARD6A ATP6V0D1 CTCF RIPOR1
Column: pgen.1004345.s008.xls-Sheet1-Gene_Name
Caption: **Table S5**  Potential functional consequences of CTCF associated SNPs.(XLS)  Click here for additional data file

Genes (5): MEIS1 CTCF CDX2 SPI1 GATA1
Column: pgen.1004345.s009.xls-Sheet1-Bound_Protein
Caption: **Table S6**  Potential functional consequences of CACNB2 associated SNPs.(XLS)  Click here for additional data file

Genes (18): MMP16 WNT3 PELI2 FHIT ZFYVE28 LNX2 GPC6 NOS2 TRIM8 CACNB2 GTF3A GRM3 CTCF NRXN1 CREB5 AKT3 ELAVL4 PRDM10
Column: pgen.1004345.s007.doc-0-HUGO
Caption: **Table S4**  List of schizophrenia (SCZ) associated genes, their p-values (FORGE analysis), and membership in the SCZ associated pathways discovered and replicated in the present study. Pathways in bold also showed an overall association using one of the other three methods (ALIGATOR, GRASS, gseaSNP) applied in the present study.(DOC)  Click here for additional data file

Paper: PMC4046913
